Paper: PMC8671872
Source: Rummagene, which extracts columns of genes from supplementary tables. Genes are given as human symbols even where the study used another organism, and not in the table's order.

Column: mmc6.xlsx-Sheet1-Gene
Genes (1716): IQSEC2, LAYN, HSD17B6, FCGR2C, P2RX5, SLC39A14, GAA, DUSP19, VMO1, ACSS2, PSRC1, NPTX1, GJB2, HBD, ACRBP, FKTN, IL15RA, PPP1R14B, PRKX, HMOX1, CD82, PSMB10, METTL1, NDFIP2, CSF1, TGM3, GCNT4, CKAP4, HAS1, A2M, PYGL, IGFBP4, SCARB2, SLC67A1, USP13, TICAM1, TRIM21, LTA4H, RGS12, CMKLR1, HES1, CSF1R, ZCCHC2, VSIG4, FBXL6, MEP1A, KCNJ15, RCOR1, YTHDF1, HDX, SNX10, MFSD6, SETD7, CITED4, EGR1, TAS2R5, GDF15, RPS6KA1, AMFR, SLC38A6, STK24, NXPH4, PPP1R16B, CX3CR1, ZMYND19, RHCG, NRGN, GPR171, CMTM8, PRSS23, ARHGEF40, MS4A7, ZSCAN20, MVK, TMEM231, IGSF6, EGR3, ZSCAN9, MAP3K4, TMEM255A, KRT86, EBI3, PIM2, CALHM2, SQOR, FTL, EPSTI1, GADD45G, RIN2, CD83, EEF1AKMT3, MED26, SPPL3, MAP3K12, SLC28A3, TTLL3, APOOL, CD7, CD80, IL1A, PFKFB2, CAMK1, RALGPS1, DLG2, IRAK1, GBP2, SEC31B, ZGRF1, INHBA, ATP6V0D2, HSD17B4, SIGLEC9, FGFBP2, HLTF, VAMP5, IL23A, LRP12, CARMIL2, CUL3, SGPP1, STAG3, ATMIN, PARVG, HDAC9, MYO1E, RAMP1, SGK3, CELSR3, ST3GAL6, GPR141, SLC25A22, GSN, BSPRY, TNNT3, ETS2, LPCAT2, ZBED2, CDKN1A, PARP14, LILRB1, ZSWIM5, CCL4, IFITM1, CHST2, COL4A3, SCRN1, ZC3H12B, NFKBIE, IL18RAP, LGALS3BP, EML2, NFE2L3, IL2, TBC1D16, ZNF775, MAML3, PCDHGC3, ZNF580, LGALS2, GPNMB, SH3GLB2, HSPB1, BST2, EHD1, SLC49A3, CCDC92, HLA-DRA, CD101, BYSL, PSME2, RELB, KIR2DL4, IER5, FLVCR2, CEBPB, GM2A, ABCG2, TGFBI, FAM43A, CPOX, SULF2, ASGR1, CRACDL, ZNF440, SBK1, NOTCH3, PECAM1, WNT10A, MARCKS, OLR1, NCR3, P4HA2, CENPM, NAB2, CEBPD, FABP4, SAMSN1, TMEM259, CLEC7A, TTYH2, ZNF525, CSF3R, SLC15A3, EML3, SERPINB7, ALDH2, FGD4, DNAAF5, BATF3, FBRS, IRF9, CDC42EP1, COL4A2, CENPU, GPR162, CLEC6A, PIK3R6, HTRA1, RNF19B, TCEA3, DMWD, ACSL5, CEP295, ADAM15, FOSL1, RDM1, IFIT2, NRIP1, CTSD, GHRL, CCR8, RBM38, OTUD5, BST1, NHSL2, POT1, THBS1, RNF187, IL21R, ABHD17C, ERP27, NUDT6, KCNH3, MYBPH, FPR3, ENTR1, LY86, BLVRB, ZNF221, ADA, SCRN3, AIM2, OTUD1, CD300C, LYZ, CALHM6, LILRA2, SECTM1, SNAI1, TLCD1, PALLD, LRRC8A, RNF157, SPDYE5, KCTD12, EPOP, YBX3, RAB42, NAGA, G6PD, MS4A1, COL18A1, CCL3L3, SCIN, CLEC10A, CD300LB, KIF1C, PRAM1, SSBP4, PI3, CSNK1G2, TMEM38B, TMEM52B, TMEM176A, NHERF2, GZMB, FCER2, PPARG, GBP4, CAPG, LTB, IFI44L, RSAD2, ME1, LRP1, ERRFI1, DDIAS, GNB1, ABCC3, SLC4A10, KLHL3, MYBPC3, CTLA4, CRYBG2, CD74, TAPBP, TMCC2, TNFRSF8, DTX3L, GLIPR1, MGLL, ATXN7L3, CHI3L2, BRMS1L, TMT1A, YRDC, FCMR, PTPRF, F8A1, NUPR1, PTPRE, SLC16A6, MGAT4B, FPR1, SAMD9L, BACC1, TMEM140, SPATS2L, VLDLR, CHST7, CYP1A1, TDRD7, VSIR, NR4A1, LY96, KLHL2, OSGIN1, LST1, IGIP, NMUR1, ASRGL1, RAB32, CD84, CASP5, CELSR1, SLAIN1, CMPK2, SESN1, ZNF837, IL1B, MFGE8, GPAT3, NPC1, ST14, BATF, PPP6R1, MARCHF3, RCAN2, SLC5A3, CORO6, EEPD1, FAM20C, SLCO3A1, MITF, FAAH2, GATA2, SSTR3, SELP, GINS4, IFI27, APOE, ADGRB2, CCDC9, BAIAP3, CDCA7, SNX18, BRCA1, SLAMF9, UBE2L6, ACVR1, SDC2, MBLAC2, ZNF157, STRIP2, LIMK1, LSR, CPVL, PLBD1, ZDHHC11B, LAIR1, MAFF, GRAMD4, VNN2, PXDC1, ASB2, HIF1A, ACVR2B, ZNF772, KCP, NIBAN3, GGT5, TMEM51, CSF3, CD274, CLEC4A, VSIG1, GRAMD1C, SKIL, ASF1B, SCD, PRKCB, RTP4, SGMS2, MTX3, FABP5, ATF3, B3GALT6, KLF4, C1QA, TSPAN32, SNX8, RCBTB2, ACP5, PLK4, GLUL, SLC16A5, CA6, CXCL11, RGS5, MVP, MGAT5B, LPL, PGP, DGKZ, E2F1, TENT5C, IDO1, ADORA2B, ARID5A, ZNF577, TBXAS1, MCM2, EREG, LAPTM4B, HCAR3, ZNF407, ARF6, LEMD2, LDLRAD3, GSDME, PLXDC2, ACP3, MPEG1, MT1H, SMPD3, KCNJ9, KCNE1, GASK1B, NRIP2, CXCR6, IL1R2, NEURL3, NEDD4L, SLC22A15, CDA, SMC4, ASPH, MAOA, TBX21, ATM, BAIAP2, VCAN, RASAL2, S100A9, CNTD1, TDRD6, ATP11C, PMFBP1, PLCB1, PIGL, KHDRBS3, DSC2, IL4I1, PSAP, COL9A2, HEBP1, OAS3, IL22, ZNF487, DKK3, SYNE2, PLEKHG2, MXRA7, AKR1C1, GOLM1, GADD45A, POC1A, LAG3, SLAMF1, IFNG, ISG15, CST3, FOSB, APBB3, TNFRSF9, LGALS3, TIMP3, GPR160, CHRNA6, ANKRD52, MCTP2, FMNL3, UPB1, STON2, EVC2, SDS, DPP3, MTMR1, TESK1, LTA, IRAG2, MYO1B, PLXND1, PCSK5, CCR9, ARL11, CYP24A1, ABCD2, NPL, BLM, ADAP2, PMEPA1, ACOT11, PLSCR1, LEPR, MMP7, ZMIZ2, LAMP3, SCPEP1, PDGFC, CTSB, MBTD1, MTHFD2, FRMD4B, INSR, CNOT12, CD63, DRAM1, GCSAM, KIAA0513, WARS1, STAB1, STOML1, TET1, CFD, MELTF, ITGA7, MACROH2A1, TPCN1, GBP5, TFDP1, SCIMP, ECM1, PTPRO, SLC37A2, SEC14L2, PWWP2B, RTN1, SBNO2, ZNF182, NTN4, WDPCP, NFXL1, RPS6KA2, HDC, LIMK2, NOTCH1, TREM2, DUSP5, IL36B, TOX2, KCTD3, IL13RA1, TENM1, NCK2, UGCG, RAB20, GFRA2, FSD1L, CHST10, ZNF780A, ADGRE5, CLDN12, ACCS, LZTS1, CXCR2, CHAC1, CYP4F22, IGFBP7, NLRX1, HLA-DMB, ATP13A3, NCAPH, NCCRP1, HK3, CIART, REG4, SEMA7A, DRC10, HCAR2, SLC27A1, ITGAM, IKZF4, ZMYND10, GRK6, SLC2A5, MT2A, NLRP7, HLF, APLP2, ZNF512B, LRG1, UBXN11, MCF2L2, UNC93B1, GDF11, EGLN3, PGAP1, FMNL1, NAPSA, TAFA1, IFIT3, ITGB2, LGALS9, LRMDA, OLFML2B, DIP2B, CD93, DAGLA, SAP30, ALOX5, LRFN4, ZNF254, ZDHHC18, UBASH3A, MMP19, GLA, SMPD1, FAM8A1, NR1H3, TMC6, CYGB, ST18, TMPRSS6, TRIM36, CYFIP1, KLF13, ALDH1A2, EGLN1, GPC4, EPHB2, PMAIP1, CARF, MCOLN2, ULBP2, BCLAF3, HRAS, PLAGL2, AGAP3, ARHGAP18, SDR42E1, IL7, ABI3, PPIF, PTGES, KHNYN, CCR7, RGL1, PLOD1, PRIMPOL, MATCAP1, ZNF563, PRKCE, ZBTB32, H1-10, C8orf82, GPX1, PDPN, KREMEN1, RAB11FIP5, SELENOO, PLAT, ZNF780B, MAST4, TNFSF11, SLC2A9, HAAO, GPA33, BCL2L14, REPIN1, SOCS2, RNASE1, CFAP45, OAS1, KLHL5, ALDH5A1, SLC35D4, LOXL3, CLEC5A, P2RX7, GSDMD, IRF8, CCL13, SLC1A4, TYMP, ABCC1, HPCAL4, HEXB, CTSK, WLS, ETV7, CCDC141, SLC36A1, RAI1, MX1, TIFA, ARMC9, SARDH, TM4SF19, ITGB3, SDCBP, H3C6, IFI35, IL15, ERBB3, KIAA2013, PARP3, GJB7, MPO, PTPN1, TNF, ELOVL7, SOCS6, TNFRSF18, CCDC163, GREM2, PIP4P2, S1PR2, VAMP1, TAF4B, STAT2, GNA12, TTLL12, JAKMIP1, APOL6, DOP1B, PITPNA, CLSTN1, PRCP, KATNIP, TMEM121B, ACTR3C, KIR2DS4, SPAST, PDE4B, SRM, JUNB, CSTA, YPEL4, HDGFL3, FOLR3, APCDD1L, ZNF460, PACSIN1, HAPLN3, DDX60, CD276, NFKB2, NQO1, PSEN2, RAB19, PTMS, CKB, ACTB, ZFP37, PLA2G15, KLLN, FERMT2, SDK2, CHI3L1, TMEM168, MAP1LC3A, LMNB2, CD180, DPP4, CD14, PID1, ANKHD1-EIF4EBP3, CD86, NEU4, IFITM3, CCL20, GDPGP1, PTGS2, HSD11B1, JAKMIP2, PNPLA1, FCGR1A, TMT1B, TNFSF15, NEK6, HMGA1, S100A12, MAFG, DPEP2, SYNGR3, BRI3, SLC27A3, WSB2, CD1C, DHRS9, KLHDC7B, RFNG, SERPING1, DUS1L, HECW2, SERPINE1, NBPF11, MMP14, CCR2, RAI14, ALPK1, FAM135A, AVPI1, NEK8, ALCAM, C1QB, HSD3B7, HIC1, IRF5, HRK, TAP1, CP, SLCO2B1, MYH10, PFKFB4, PIM1, KIAA1671, HGD, NMT2, ATP6V0A1, HBEGF, ADAM19, RAP1GAP2, DCSTAMP, FCGR2B, TESC, TNFRSF10C, ENG, GGT1, CCR5, TNS3, MEOX1, SLC7A8, SLC44A1, IL24, CCR1, TAF15, GBP1, LYSET, CLDN23, LPAR2, MED20, PPM1N, CDH1, EPS8, CCRL2, BCL2A1, MUCL1, CCNE1, CLEC12A, FSD1, PTOV1, RAVER2, EPB41L1, CD200, TSPAN6, DDIT4, CHPT1, FLRT2, LILRA1, SPR, TMEM176B, SAMD10, MFSD12, SIRPB2, RNF130, TLR1, S100A8, GPX3, TP53I3, TLR3, CATSPERH, SLC26A11, ZNF510, JAML, CATSPERB, PROB1, AK4, GTF2IRD1, FURIN, CUZD1, CEMIP, G0S2, PPM1L, NLN, KRT1, NEURL1, TPBG, MS4A14, MMP10, TCAF2, SERPINB9, CBFB, TREM1, DISC1, CYBB, MT1F, EGR2, SNED1, PTPN18, KIR2DL3, DUSP4, UBTD1, LRRC32, BCAT1, HGH1, LPIN2, ZNF630, IFT88, PFKFB3, TTC39A, CDK6, SOD2, MAP3K9, THAP9, SMCO4, CYP2S1, TNFAIP6, DAPK1, S100A4, TLNRD1, MMP1, CCDC61, ACAP3, UAP1L1, CXCL1, FPR2, CLEC17A, PARP9, SLC9A9, MT1E, C4orf46, RTTN, GCH1, ALDH1B1, RAB39A, OSGEPL1, FBP1, H1-0, C12orf42, SMIM18, FCN1, TNFSF13B, TIMP2, RTL5, SORT1, CISH, GZMA, EGFL7, RASSF4, LILRB4, F2RL2, FNIP2, FOXP3, GBP3, FZR1, AP5B1, MRC1, ADTRP, CD1B, FAS, CCL3, TRAF4, NLRC5, CXCL10, MSR1, CEBPE, FAM167A, MAP3K8, VAT1, PPP1R18, KIR3DL1, FSIP1, SLC25A29, PILRB, MILR1, ATP8A1, TMEM163, CCL19, ASPHD2, SSTR2, IL19, ADGRG3, CD109, LDB1, TAP2, SIAH2, AQP3, TMEM200A, TP53, ZNF683, CDC6, CD36, ZNF385A, MYCL, ABCA7, ANO9, SIGLEC15, TYROBP, SERP2, IFI6, IL36RN, SLC8A1, ATG4C, GAB3, GLIPR1L2, HPGD, CRHBP, KCMF1, PHLDA2, PLA2G7, SUN2, CPPED1, FRAT1, FCGRT, FBXO6, CD300LF, ACTN4, TNFSF12, ZXDC, CCL2, LTBR, CD163, CARD9, RIPK2, PSMB9, TRAFD1, GFPT2, UTS2, PLPP3, CRTAM, ETV3L, SMURF1, CLDN15, B3GNT5, OPN3, L1CAM, ALDH1A1, GALNT1, SIGLEC7, JPT2, LILRB2, ZNF449, DBF4B, CCL4L2, ARHGAP22, GZF1, BATF2, FLT1, TMC8, CCNB2, MNDA, KRTCAP2, ADCY3, AGFG2, CLPTM1L, ITK, NAMPT, ADCK1, SLC66A3, ARHGEF10L, ANXA2, PRF1, PLD3, LPAR3, RBSN, EDN1, TRAF1, WNT5A, ERI2, VWA5A, CBLN3, SOAT1, GAS7, LIF, ITGAX, REPS1, CENPQ, SLC23A2, SORBS3, MYB, TIFAB, PRDM1, URI1, HFE, GINS2, PLXDC1, CAVIN3, DAB2, LIM2, GTPBP6, IL9, EPHX1, CCL1, DMD, MERTK, CXCL16, PRDM8, FDXACB1, SPI1, ZXDB, MET, RCN1, STAT1, MELK, MFSD2A, RNF207, FCRL3, ADGRE3, MAP7D1, CCL7, BCL3, VWA8, METRN, TXNDC16, CNTNAP2, LAP3, FUCA1, NPC2, HSPA1A, PRKAG3, PSME1, ARHGAP10, RAP2B, PIGR, KCNN4, PLBD2, GPATCH11, KLF5, ZNF304, TM6SF1, IER3, CAB39L, EIF4A1, ZNRF1, DOK6, TRAIP, NDUFV2, CDH23, MYBL2, IZUMO4, GCLC, FAH, NFAM1, CTU1, KCTD7, CIMAP1B, SLFN12L, IL32, CXCL3, KCNE3, SGPP2, PRR16, ETV6, ADO, HILPDA, EPB41L3, TMEM150B, SLC16A3, CASP1, RHEBL1, DOK2, DNHD1, HMGCS1, CHST11, TREML1, IGLON5, TBC1D32, ECRG4, TTYH3, CRIM1, IMPA2, TLN2, CXCL2, BCL2, CTSW, CASS4, TNNT1, CFP, LMNA, APOL4, ZNF417, SERPINI1, SUSD4, RNF144B, ITGAV, JUP, NFKB1, SLC1A3, PDK4, ACTG1, FLT4, PLXNC1, DTHD1, NHLRC1, PPP1R3G, CTPS2, UBALD2, SGSH, PLXNA1, RALB, NBEAL2, IL17A, CORO1C, CROCC, PTGFRN, KCTD17, TAF6L, NETO2, ZC2HC1C, IGFBP2, XRN1, TRAPPC10, FSCN1, SIRPA, CSF2RA, CEBPA, SDC4, SOX5, TLR4, EPAS1, VNN1, SPINT1, PTGER2, ANKRD29, TMEM86A, ZNF808, SUOX, CCL24, HELZ2, DBNDD1, CHKA, P2RY6, PKD2, TMEM53, MAP2K2, MT1G, PSAT1, NR4A3, GNG11, SREBF1, ICA1, CXCL8, MICALL2, TMPRSS3, CREM, SDSL, LRRC7, NCAPG, FAM124A, CALCRL, KCNQ1, ERG, TSPAN4, IDH1, SPINK1, CD9, PLA2G4C, FOS, CA2, MKRN3, KLRG1, KCTD11, IGSF9B, OSBPL1A, PPP1R3B, SH2D4A, ACER2, AHRR, CD38, PDCD7, MTF1, OPRL1, CD33, COPRS, PI4K2B, RILP, SNN, PDE4A, HSD17B14, MAFB, IL18BP, RRAD, PITPNM1, ATP6AP1, TLR5, CCND2, ANKRD26, XYLB, FUOM, H1-3, LRRN1, APOL2, DRC2, IL1R1, USP32, CEP128, CA5B, FAF1, TNFSF4, PI4K2A, EMP1, GPR132, SHB, LAT, NKX3-1, WDR62, QPCT, HPDL, MYBL1, RASGRP3, SPAG1, CD1E, MARVELD1, C1orf54, PLCL1, NLRC4, MB21D2, RBMS2, OR2A5, SOCS3, TAPBPL, RAB27B, NAB1, KDSR, MT1M, FRAT2, ATP13A2, PHLDA3, ZNF93, SLCO4A1, GPR19, MGST1, IFI30, SERPINB2, SLC27A2, CD302, ADAM9, RABL6, FADS1, MAMLD1, CXCL5, GNA15, PYCR1, CD70, ZNF606, TKTL1, CSAD, CIC, SH3BGRL3, MME, STARD10, CCDC102A, CPM, KLF10, SMIM13, SPSB1, GNLY, GZMK, H2AC6, H2BC21, LHFPL2, PCED1B, TNFSF14, F2RL1, ANKRD55, BHLHE40, MAK, SLC12A8, GLMP, ICOS, ZNF528, OAF, RGS16, RASAL1, OTOA, EIF4E3, NTRK1, NRCAM, XCL1, VPREB3, P2RY14, ELOVL6, CDC42EP2, IL13, ZMYND15, ACOD1, CTSL, LGMN, ITGB8, KDM8, CLMB, FBXL8, P2RX1, PROCR, IFNGR2, PAX8, PTPN9, PLXNA4, PTX3, SLC19A1, PLEKHG3, PAK1, ABTB2, ZFYVE28, KCNK13, DHCR24, C1orf115, ITGA1, SLC71A2, WNT7A, FUCA2, TNIP3, SERINC2, FAM111B, THRA, TSPAN33, TMEM154, CAPN10, OSBPL3, KIAA1217, IL17F, IL10, PC, PPM1H, FGL2, KDM4B, COL6A6, NFKBIZ, UBE3D, NEFH, ST8SIA4, FGR, ARHGAP26, SIRPB1, YWHAH, FABP3, DNER, ATXN2L, NME1, SIPA1, BCL6, SLC39A8, OSBPL5, MOB3B, DEAF1, CSTB, KALRN, C1QC, SCARF1, TXN, STXBP1, TSPYL5, CCDC15, ASAH1, SLC7A5, IL6, IQCN, FZD6, MYOF, TARBP1, BRD7, CCL22, NBPF1, CD40, B3GNT7, DIS3L2, CD52, NEB, ACOT7, TRIM22, FAM161A, OSM, CCN2, NRP2, ZNF441, ZNF805, SLC49A4, FAM161B, CXCL13, TNFSF8, RASAL3, ABCD1, CYP1B1, TBC1D2, IL12RB2, PCBP3, MPP1, STARD13, PTGS1, PBX4, LAIR2, ZNF366, TSPAN13, TFPI2, DNPH1, SLC16A4, GAS2L3, RMI2, QRICH2, CXCL9, ZNF404, CLEC4E, CYRIA, MRAS, ANKRD22, GPR137, ITGA3, SLC45A4, COLEC12, AIF1, HAVCR2, FN1, EBF1, H2BC5, CEACAM1, CSF2, CD69, SLC29A3, SGK1, PHTF1, TNFRSF4, VDR, IL2RA, TMEM273, MTHFD1L, GPR84, DYNC2H1, ZNF225, TMEM135, ADGRE1, HDGF, SLC25A37, PHPT1, GRN, CCL17, LGALS1, MTA1, KLF2, LDLR, IRAK2, LYL1, RNPEPL1, NEK5, RDH16, MICAL2, CMTM6, IL18R1, IRF1, ICAM1, GBP6, SLC1A5, XAF1, IL2RB, SOCS1, ARSB, TM4SF1, FADS2, ALOX15B, CCDC184, SFPQ, SPHK1, ZNF461, PDE1B, IRF4, SERPINA1, APOBEC3G, CYP27A1, S100A6, SNTB1, MAP2K6, RBM47, F3, ADAMDEC1, ASB13, SLC22A1, MVB12B, ALDH3B1, MMD, XCL2, KLF11, SLAMF8, SRD5A3, NFKBIA, ALYREF, H3C11, HAMP, IL3RA, DPYSL2, WDR81, WDTC1, FEZ1, NMB, PLK2, NIPAL4, TMPRSS13, SOS1, IRF7, TIGIT, USP18, ANK3, PRSS36, CENPK, SEMA4C, AREG, SRF, GNG4, CAND2, NLRP3, PARP12, LACTB, GRK3, APOL1, ERAP2, SLC41A2, NCEH1, CORO1B, RUNX3, NINJ1, LIPA, CRABP2, KANK3, MAPK8IP3, HLA-DRB5, OIP5, C1QTNF1, HS3ST3B1, BCL2L1, MXD1, CLEC4D, MS4A4A, AFAP1, STK40, KIAA0930, ZC3H12A, NAV1, NCF2, TFPI, CES4A, FBXL3, ZNF185, DBP, GLIS3, OSBPL10, TMEM170B, TIE1, CCNG2, RGS1, CASP7, PLAU, LILRA5, TCHP, APOC1, PPP1R3E, MSRB2, LILRA6, KLHL32, IL36G, PCBP1, TSSK6, BMAL2, RNASE6, STX11, TTC7A, CTSA, PTGDR, IFIH1, TRAM2, ZNF540, LMNB1, C1orf162, TNFRSF21, RHOBTB3, GPR68, DNMBP, MARCO, SAMD4A, RAB7B, IL12RB1, UCK2, PGAP6, OSGIN2, ORAI2, BAALC, BHLHE41

Column: mmc4.xlsx-Sheet1-MAIT_Signature_n_110
Genes (98): FGR, C1orf21, SMAD9, RRM2, LILRB1, TTC38, ZNF829, IRF4, FGFR2, ITGAM, LGALS1, ZNF365, C1orf162, CD8B, PROK2, FAM161A, KLRC4-KLRK1, LRRC8B, KLRC3, LEF1, CSGALNACT1, KIR2DS4, HLA-DRB5, FZD4, HLA-DRA, ATP8B2, HLA-DPA1, CX3CR1, SERINC5, CST3, KIR2DL1, LRRC8C, KLRC2, CHEK1, KLRC4, HLA-DPB1, LAIR2, ZC3H12D, COTL1, RGS1, KLRK1, FADS1, ZEB2, SELL, CCR7, TUBA1A, MYO3B, ERBB2, HLA-DMA, ST8SIA1, IL5RA, TNFRSF9, PTPRK, XCL1, SEMA5A, KIF19, NELL2, SPON2, FGFBP2, KLRD1, ADGRG1, NATD1, APBA2, GPR137B, XCL2, GZMH, GNLY, GZMB, TIGIT, PRSS23, FYB1, KIR2DL3, PASK, MAL, YBX3, NUSAP1, NME8, ZNF683, BEX3, HLA-DRB1, RAB37, PATL2, IFNG, GCSAM, HLA-DQA1, FXYD2, TBC1D4, ARID5B, ITGB1, BMERB1, NPAP1, ITK, FCRL6, CMKLR1, MPIG6B, MTSS1, ITGA4, FCGR3A

Column: mmc4.xlsx-Sheet1-Th1_Signature_n_207
Genes (177): SMCO4, CISH, CLIC4, UNC13B, ADAM23, IL18RAP, IL18R1, FAM50B, SLC22A15, PABPC1, COLQ, PRF1, CYFIP1, RLN2, RIPK2, PDHX, LSM5, CAMK2N1, ACSM1, IMMP2L, ISOC1, RUNX2, CAMK1D, RAI14, TMEM186, IER5, IL33R, CFH, DAB1, PSMG3, LAPTM4B, CD160, LAMA2, SMIM13, SELENOH, S100B, HOMER1, TSPAN15, NACA2, TNFSF13B, DKK3, WNT10B, IFI44L, WFDC2, XCL2, FILIP1L, ABCG2, SPON1, TLNRD1, SIPA1L2, LPAR3, TEC, SPMIP8, HSPE1, RHOU, ELOVL6, TMEM183A, CATSPERB, PPIA, CCL20, RPL17, TEX38, PGBDF, PLEKHN1, PIANP, GLRX2, COL5A3, C3AR1, SLFN14, ACBD5, CR1, FZD8, GPR160, ASPM, FRMD8, MAN1A1, WNT1, GREM2, AIG1, IL12RB2, UBE2E2, RAB12, LZTFL1, MAP3K20, MTUS2, PSMB5, NCAPG2, NIT2, CARMIL3, ZNF444, BCL2L11, MIA, WDR54, PREP, DPP4, ITGB1BP1, FGD2, CDS1, CCR9, RRAGD, YRDC, ZNF133, MPIG6B, ZNF711, SRSF9, TPM2, NPM3, CEBPD, IL32, CALHM6, TRIQK, COL24A1, STUM, SASH1, PDZD2, CBR4, FGF9, KIT, ENKD1, GRHL2, PARD6A, LTB, EDN1, ATXN7L3, SLC17A3, PTPRF, LRRTM2, TSHZ3, CPA5, HDHD3, CYP2E1, OCEL1, SLC4A10, SPCS3, NTN4, NSG1, TLCD5, PTGS2, CACNA1C, SRSF2, ALOXE3, LATS2, CCR2, PELI3, ABCB1, ADRB2, PDE4D, PROCR, STRAP, SAT2, SOCS5, ELOVL4, DORIP1, TPBG, THY1, HNRNPA1, PPBP, FAM209B, ZFHX3, COL9A2, MSANTD1, WASF1, RPL39, KCNQ3, IL23R, B3GLCT, TMED9, ME1, ENPP1, CD1C, CXCR6, TLE1, GAB1, RAD54B, PROK2, UST, FCER1G
